Paper: PMC10942353 (part 8 of 9)
Source: Rummagene, which extracts columns of genes from supplementary tables. Genes are given as human symbols even where the study used another organism, and not in the table's order.

Column: media-3.xlsx-SAP25_16-30-TABLE_S2G
Genes (1693): A1CF, AAAS, AAR2, AARS1, AARS2, AASDHPPT, ABCB7, ABCB8, ABCD3, ABCE1, ABCF1, ABHD10, ABR, ACAA1, ACAA2, ACACA, ACADM, ACADVL, ACAT1, ACBD3, ACLY, ACO1, ACO2, ACOT8, ACSL3, ACTA2, ACTB, ACTBL2, ACTC1, ACTL6A, ACTN1, ACTN4, ACTR1A, ACTR1B, ACTR2, ACTR3, ADAM10, ADGRL1, ADRM1, ADSS2, AFDN, AFF4, AGAP3, AGK, AGPAT1, AGPS, AGTPBP1, AGTRAP, AHCTF1, AHCY, AHCYL1, AHNAK, AHSA1, AIFM1, AIMP1, AIP, AK2, AKAP8, AKR7A2, ALDH18A1, ALDH1B1, ALDH2, ALDH3A2, ALDH7A1, ALDOA, ALDOC, ALG1, ALG5, ALG8, ALYREF, ANAPC7, ANKFY1, ANP32A, ANXA2, ANXA5, AP1G1, AP1S1, AP2A1, AP2A2, AP2M1, AP3D1, APEH, API5, APMAP, APOO, ARCN1, ARF1, ARF4, ARF5, ARFGAP1, ARHGDIA, ARL1, ARL6IP5, ARMC6, ARPC2, ARPC3, ARPC5, ASH2L, ASNS, ASPG, ATAD1, ATAD3A, ATAD3C, ATG4B, ATIC, ATL2, ATL3, ATM, ATOX1, ATP13A1, ATP1A1, ATP1B3, ATP2A2, ATP2B1, ATP5F1A, ATP5F1B, ATP5F1C, ATP5F1D, ATP5IF1, ATP5ME, ATP5MF, ATP5MG, ATP5PB, ATP5PD, ATP5PF, ATP5PO, ATP6AP1, ATP6V0A1, ATP6V1A, ATP6V1B2, ATP6V1H, ATXN10, AUP1, B4GAT1, BABAM1, BACC1, BAG2, BAG3, BAG4, BAG5, BANF1, BASP1, BAX, BCAP31, BCKDHA, BCL2L13, BCLAF1, BLMH, BOD1, BOLA2B, BRAT1, BRCC3, BRD4, BSG, BTF3, BTF3L4, BUB3, BZW2, C10orf90, C11orf58, C19orf25, C1QBP, C1orf52, CA2, CACNA2D1, CACYBP, CAD, CALD1, CALM2, CALML5, CALR, CAND1, CANT1, CANX, CAP1, CAPN1, CAPN2, CAPNS1, CAPRIN1, CAPZA1, CAPZB, CARM1, CAST, CBFB, CBR1, CBX3, CBX5, CBY1, CC2D1A, CCAR2, CCDC14, CCDC22, CCDC47, CCDC51, CCDC97, CCM2L, CCNK, CCT2, CCT3, CCT4, CCT5, CCT6A, CCT7, CCT8, CD2BP2, CD55, CD81, CD99, CDC25C, CDC37, CDC42, CDC42BPA, CDC42EP1, CDIPT, CDK1, CDK11B, CDK2, CDK4, CDK5, CDKAL1, CDKN2A, CDKN2AIP, CDS1, CDS2, CDSN, CEBPZ, CEPT1, CERS2, CETN2, CFDP1, CFL1, CFL2, CHCHD2, CHCHD3, CHCHD4, CHD4, CHID1, CHMP4B, CHMP6, CHORDC1, CHP1, CHRAC1, CHST15, CIAO1, CIAPIN1, CIROP, CISD1, CISD2, CKAP5, CKB, CKMT1A, CLIC1, CLINT1, CLNS1A, CLPP, CLPTM1, CLPTM1L, CLPX, CLTA, CLTB, CLTC, CMTR1, CNBP, CNIH4, CNN3, CNOT1, CNOT3, CNTRL, COA4, COA6, COG4, COG5, COMT, COPA, COPB1, COPB2, COPE, COPG1, COPG2, COPS3, COPS4, COPS6, COPS8, COPZ1, COQ8A, CORO1B, CORO1C, COX15, COX4I1, COX5A, COX5B, COX6B1, COX6C, COX7A2, COXFA4, CPNE9, CPSF1, CPSF2, CPSF3, CPSF6, CPSF7, CPT2, CPVL, CRKL, CRTAP, CS, CSE1L, CSNK2A1, CSNK2B, CSTB, CSTF2, CSTPP1, CTH, CTNND1, CTPS1, CTSC, CTSD, CTTN, CUL1, CUL4B, CUTA, CWC27, CWF19L2, CXADR, CYB5A, CYB5B, CYB5R1, CYB5R3, CYCS, CYFIP1, CYFIP2, CYP51A1, DACT3, DAD1, DAP3, DARS1, DBN1, DBNL, DCAF7, DCD, DCP1A, DCTN1, DCTN2, DCTPP1, DCXR, DDB1, DDOST, DDX17, DDX19B, DDX21, DDX39A, DDX39B, DDX3X, DDX3Y, DDX41, DDX42, DDX46, DDX5, DDX6, DEGS1, DEK, DENR, DFFA, DHCR24, DHCR7, DHODH, DHRS3, DHRS7B, DHX15, DHX38, DHX9, DIABLO, DIAPH1, DIMT1, DIS3, DLAT, DLD, DLG1, DLST, DNAAF5, DNAH7, DNAI2, DNAJA1, DNAJA2, DNAJA3, DNAJB1, DNAJB11, DNAJB4, DNAJB6, DNAJC10, DNAJC11, DNAJC13, DNAJC19, DNAJC7, DNAJC9, DNM1L, DNPEP, DOCK3, DOCK7, DPM3, DR1, DSC1, DSG1, DSG2, DSG4, DSP, DTD1, DUSP14, DUT, DYNC1H1, DYNC1I2, DYNC1LI1, DYNLL1, DYNLL2, DYNLRB1, EBNA1BP2, ECHDC1, ECHS1, ECI1, ECPAS, EDC4, EEA1, EEF1A1, EEF1A2, EEF1B2, EEF1D, EEF1G, EEF2, EFNB2, EFTUD2, EIF1, EIF1AD, EIF1AX, EIF2B3, EIF2B5, EIF2S1, EIF2S2, EIF2S3, EIF3A, EIF3B, EIF3CL, EIF3D, EIF3E, EIF3F, EIF3G, EIF3H, EIF3L, EIF3M, EIF4A1, EIF4A2, EIF4A3, EIF4B, EIF4G1, EIF4G2, EIF4H, EIF5, EIF5A, EIF5B, EIF6, ELAC2, ELAVL1, ELMOD2, ELOB, ELOC, ELP1, EMC1, EMC10, EMC2, EMC3, EMC4, EMD, ENAH, ENO1, ENSA, ENY2, EPB41, EPB41L3, EPHX1, EPRS1, ERGIC1, ERH, ERLIN2, ERO1A, ERP29, ERP44, ESD, ESYT1, ETFA, ETFDH, EWSR1, EXOC7, EXOSC4, EXOSC7, EZR, F11R, FAF2, FAM162A, FAM241B, FAM3C, FANCD2, FANCI, FAR1, FARSB, FASN, FAU, FBXO3, FDFT1, FECH, FERMT2, FH, FHL1, FHL3, FHOD1, FIGNL1, FIP1L1, FIS1, FKBP3, FKBP4, FKBP8, FLNA, FLNB, FLOT1, FN3KRP, FNBP1, FOXK2, FRA10AC1, FUBP1, FUBP3, G3BP1, G6PD, GALK1, GALNT2, GAMT, GANAB, GAPDH, GART, GCC2, GCN1, GDI1, GDI2, GDPD1, GEMIN5, GFPT1, GGCX, GGH, GHDC, GIGYF2, GLB1L2, GLG1, GLIPR2, GLO1, GLRX3, GLRX5, GLUD1, GLUL, GMPPA, GMPPB, GMPS, GNA11, GNA13, GNAI1, GNAI2, GNAI3, GNAQ, GNAS, GNB1, GNB2, GNG12, GNL1, GNPAT, GOLGA6L7, GOLGB1, GORASP2, GOT1, GOT2, GPAA1, GPATCH8, GPD2, GPHN, GPHRB, GPI, GPR180, GPRASP1, GPRC5C, GPX1, GPX4, GRB2, GRHPR, GRIN2A, GRN, GRPEL1, GRWD1, GSK3B, GSR, GSTK1, GSTO1, GSTP1, GTF2B, GTF2E1, GTF2H1, GTF2H3, GTF2I, GTF3C1, H1-10, H1-2, H1-5, H2AC11, H2AC18, H2AX, H2AZ1, H2BC11, H2BC12, H2BC17, H2BC18, H4C16, HACD3, HACL2, HADH, HADHA, HADHB, HAT1, HAX1, HBB, HBS1L, HCCS, HCFC1, HDAC1, HDAC2, HDGF, HDHD5, HEATR1, HEATR3, HEBP1, HECTD1, HECTD3, HECW1, HIBADH, HIF1AN, HINT1, HINT2, HJURP, HLA-A, HLA-B, HLA-C, HM13, HMGB1, HMGCL, HMOX2, HNRNPA1, HNRNPA2B1, HNRNPAB, HNRNPC, HNRNPD, HNRNPF, HNRNPH1, HNRNPH2, HNRNPH3, HNRNPK, HNRNPM, HNRNPR, HNRNPU, HNRNPUL1, HOOK1, HOOK3, HPRT1, HSD17B10, HSD17B11, HSD17B12, HSD17B4, HSD17B7, HSDL2, HSP90AA1, HSP90AB1, HSP90B1, HSPA1B, HSPA1L, HSPA2, HSPA4, HSPA4L, HSPA6, HSPA8, HSPA9, HSPB1, HSPBP1, HSPD1, HSPE1, HSPE1-MOB4, HSPG2, HSPH1, HTATSF1, HUWE1, HYOU1, IARS1, IARS2, ICMT, IDH1, IDH3A, IDH3B, IDH3G, IFT27, IGF2BP1, IGF2BP3, IGF2R, ILF2, IMMT, IMPDH2, INPP5F, INTS3, INTS7, IPO11, IPO4, IPO5, IPO7, IPO9, IQGAP1, IQGAP2, IRS4, ISYNA1, ITPA, ITPR2, JPH1, JUP, KARS1, KCMF1, KCNK18, KCTD12, KDM2A, KHDRBS1, KHSRP, KIF11, KPNA2, KPNA3, KPNA6, KPNB1, KPRP, KRABD2, KRTAP11-1, KRTCAP2, LAMP1, LAMTOR1, LANCL1, LANCL2, LARS1, LARS2, LBR, LCLAT1, LDHA, LDHB, LETM1, LGALS3, LGMN, LIMA1, LMAN1, LMAN2, LMAN2L, LMNB1, LMNB2, LOC102724023, LOC102724594, LONP1, LRPPRC, LRRC15, LRRC47, LRRC59, LSM14A, LSM2, LSR, LSS, LTA4H, LTBP3, LTV1, LUC7L, LUC7L2, LUC7L3, LYN, MAGED1, MAGED2, MANF, MAP1B, MAP4, MAPK1, MAPK3, MAPK9, MAPRE1, MARCKS, MARCKSL1, MAT2A, MAT2B, MAVS, MAX, MBD3, MBLAC2, MBOAT7, MCCC2, MCM2, MCM3, MCM4, MCM5, MCM6, MCM7, MCMBP, MCTS1, MDH1, MDH2, MDN1, MED25, METAP1, METTL13, MFAP1, MFN2, MIF, MKX, MLEC, MLLT11, MMAB, MMS19, MPST, MRFAP1, MRPL1, MRPL10, MRPL12, MRPL28, MRPL50, MRPS23, MRPS26, MRPS30, MRPS5, MSH2, MSH6, MSI2, MSN, MSRB3, MT-ATP6, MT-CO2, MTA2, MTAP, MTCH2, MTHFD1, MTHFD1L, MTHFD2, MTPN, MTREX, MTX2, MTX3, MYH10, MYH9, MYL12B, MYL6, MYO1B, MYO1C, MYO1D, MYO6, MZT2A, MZT2B, NAA10, NAA15, NAA25, NAA35, NACA, NACA2, NADK2, NAGK, NAP1L1, NAP1L4, NASP, NAT14, NAV3, NCAPD2, NCAPH, NCBP1, NCEH1, NDC1, NDUFA5, NDUFAB1, NDUFAF2, NDUFB4, NDUFS1, NDUFS2, NDUFS3, NDUFS8, NDUFV2, NELFA, NELFB, NELFCD, NELFE, NF1, NFKB1, NFS1, NHERF1, NIPSNAP1, NIPSNAP2, NIPSNAP3A, NME1, NME1-NME2, NNT, NOC4L, NOLC1, NOMO2, NONO, NOP56, NPC1, NPEPPS, NPLOC4, NPM1, NRAP, NRAS, NSDHL, NSF, NSFL1C, NSUN2, NT5DC2, NTPCR, NUBP1, NUCKS1, NUCLEOLIN, NUDC, NUDT21, NUDT5, NUMA1, NUP107, NUP133, NUP155, NUP160, NUP188, NUP205, NUP210, NUP214, NUP35, NUP43, NUP50, NUP54, NUP85, NUP93, OAT, OBSL1, OCIAD1, OCLN, OGDH, OLA1, OPA1, OSBP, OSBPL8, OSGEP, OSTC, P3H1, P4HA1, P4HB, PA2G4, PABPC1, PABPC4, PACC1, PAG1, PAPPA, PARD3, PARK7, PARP1, PAWR, PAXBP1, PBDC1, PCBP1, PCBP2, PCID2, PCMT1, PCNA, PCNP, PCYOX1, PDAP1, PDCD10, PDCD2, PDCD2L, PDCD6, PDCD6IP, PDE12, PDHA1, PDHB, PDIA3, PDIA4, PDIA6, PDK1, PDK2, PDK3, PDS5A, PDXDC1, PDXK, PEBP1, PEF1, PELO, PEX11B, PFAS, PFDN2, PFDN4, PFDN6, PFKL, PFKM, PFKP, PFN1, PFN2, PGAM1, PGD, PGK1, PGLS, PGM1, PGP, PGRMC1, PGRMC2, PHAX, PHB1, PHB2, PHF23, PHF5A, PHGDH, PI4KA, PICALM, PIGK, PIGS, PIGT, PIN1, PKM, PKN2, PKP3, PLCG1, PLD3, PLEC, PLIN3, PLK1, PLOD1, PLS3, PML, PMPCB, PNP, PNPO, POLA1, POLD1, POLD2, POLD3, POLDIP2, POLE3, POLR2A, POLR2B, POLR2E, PON2, POP1, POTEE, POTEF, PPA1, PPA2, PPIA, PPIB, PPIE, PPIL3, PPIL4, PPM1B, PPM1G, PPOX, PPP1CA, PPP1CB, PPP1R12A, PPP2CA, PPP2CB, PPP2R1A, PPP4R4, PPP5C, PPP6R1, PPP6R3, PPT1, PPY, PQBP1, PRAF2, PRDX1, PRDX2, PRDX3, PRDX4, PRDX5, PRDX6, PREB, PREP, PRIM2, PRKACA, PRKACB, PRKAR1A, PRKAR2A, PRKCSH, PRKDC, PRMT1, PRMT5, PRPF4, PRPF6, PRPF8, PRPS1, PRXL2A, PSAP, PSEN1, PSMA1, PSMA2, PSMA4, PSMA5, PSMA6, PSMA7, PSMB1, PSMB2, PSMB4, PSMB5, PSMB6, PSMB7, PSMC1, PSMC2, PSMC3, PSMC4, PSMC5, PSMC6, PSMD1, PSMD11, PSMD12, PSMD13, PSMD14, PSMD2, PSMD3, PSMD4, PSMD7, PSMD8, PSMD9, PSME1, PSME3, PSME3IP1, PTBP1, PTCD3, PTGES2, PTGES3, PTMA, PTPN1, PTPRF, PUF60, PYCR1, PYCR2, PYCR3, QKI, QRFP, RAB10, RAB11B, RAB14, RAB18, RAB1A, RAB1B, RAB21, RAB24, RAB2A, RAB2B, RAB35, RAB3D, RAB3GAP1, RAB43, RAB5A, RAB5B, RAB5C, RAB6A, RAB7A, RAB8A, RABGGTB, RABL3, RABL6, RAC1, RACK1, RAD23B, RAD50, RALA, RAN, RANBP1, RANBP2, RANBP9, RANGAP1, RAP1A, RAP1B, RAP2B, RAPSN, RARS1, RB1, RBBP4, RBBP7, RBM10, RBM14-RBM4, RBM22, RBM26, RBM39, RBM4, RBM8A, RBMX, RCC1, RCC2, RCN2, RDH11, REEP6, RELA, RER1, RETREG3, RFC2, RFC4, RFC5, RFT1, RHBDD2, RHBDF2, RHOA, RHOG, RHOT1, RHOT2, RINT1, RLN2, RMDN1, RNF114, RNF130, RNF138, RNF2, RNH1, RNPEP, RO60, RP2, RPA1, RPA2, RPIA, RPL10, RPL10A, RPL11, RPL12, RPL13, RPL14, RPL15, RPL17-C18orf32, RPL18, RPL18A, RPL21, RPL22, RPL23, RPL23A, RPL24, RPL27, RPL27A, RPL28, RPL29, RPL3, RPL30, RPL31, RPL38, RPL4, RPL5, RPL6, RPL7, RPL7A, RPL8, RPL9, RPLP0, RPLP1, RPLP2, RPN1, RPN2, RPRD1A, RPRD2, RPS10, RPS11, RPS12, RPS14, RPS15, RPS16, RPS17, RPS18, RPS19, RPS2, RPS20, RPS21, RPS23, RPS24, RPS25, RPS26, RPS27, RPS27A, RPS27L, RPS28, RPS3, RPS3A, RPS4X, RPS5, RPS6, RPS7, RPS8, RPS9, RPSA, RRAS2, RRBP1, RRM1, RRM2, RRP12, RRP1B, RSRC2, RSU1, RTCB, RTL8B, RTN1, RTN3, RTN4, RTRAF, RUVBL1, RUVBL2, S100A11, S100A8, S100A9, SACM1L, SALL2, SAMHD1, SAMM50, SAP25, SAR1A, SARS1, SART1, SCAF4, SCAMP1, SCAMP2, SCAMP3, SCARB2, SCCPDH, SCD, SCFD1, SCO2, SCYL1, SDCBP, SDHA, SDHB, SEC11A, SEC13, SEC16A, SEC22B, SEC23A, SEC23B, SEC24B, SEC24C, SEC31A, SEC61B, SEC63, SECISBP2, SEH1L, SEL1L, SELENBP1, SEMA4A, SERBP1, SERINC1, SERPINB6, SERPINH1, SET, SF1, SF3A1, SF3A2, SF3A3, SF3B1, SF3B2, SF3B3, SF3B5, SF3B6, SFN, SFPQ, SFSWAP, SFXN1, SGTA, SH3GL1, SHMT1, SHMT2, SHPK, SIGMAR1, SIL1, SIPA1L1, SKIC3, SKIC8, SKP1, SLC12A1, SLC12A2, SLC12A6, SLC16A1, SLC1A5, SLC25A1, SLC25A10, SLC25A11, SLC25A13, SLC25A22, SLC25A28, SLC25A3, SLC25A4, SLC25A5, SLC25A6, SLC27A4, SLC2A1, SLC30A7, SLC35F2, SLC3A2, SLC5A6, SLC7A5, SLCO3A1, SLIRP, SLK, SMARCC1, SMC2, SMC3, SMC4, SMPDL3B, SMU1, SNAP23, SND1, SNRNP200, SNRNP27, SNRNP70, SNRPA, SNRPA1, SNRPB, SNRPB2, SNRPC, SNRPD1, SNRPD2, SNRPD3, SNRPE, SNRPF, SNX5, SOD1, SON, SORT1, SPCS2, SPCS3, SPECC1L, SPTAN1, SPTBN1, SPTBN2, SPTLC1, SPTLC2, SQSTM1, SRC, SRM, SRP14, SRP54, SRP68, SRP72, SRP9, SRPK1, SRPRB, SRRM2, SRRT, SRSF2, SRSF3, SSB, SSBP1, SSR3, SSR4, ST13, STAT5B, STIM1, STIP1, STMN1, STOM, STOML2, STRAP, STRN4, STT3A, STT3B, STUB1, STX12, STX4, STX7, STX8, SUB1, SUCLA2, SUCLG1, SUCLG2, SUGP1, SUMO2, SUPT5H, SUPT6H, SUPV3L1, SURF4, SYAP1, SYNCRIP, SYNJ2BP-COX16, TACO1, TAF10, TAF4, TAF5, TAF6, TAF8, TAGLN2, TAMM41, TAPT1, TARDBP, TARS1, TARS2, TBC1D10B, TBC1D13, TBC1D4, TCAF1, TCEA1, TCOF1, TCP1, TECR, TELO2, TENM3, TERF2IP, TEX264, TFAM, TFCP2, TFG, TFIP11, TFRC, TGM3, THOC1, THOC2, THOC6, TIGAR, TIMM10, TIMM13, TIMM22, TIMM23, TIMM44, TIMM50, TIMM8B, TIMM9, TK1, TKT, TLN1, TM9SF2, TM9SF3, TM9SF4, TMCO1, TMED1, TMED10, TMED4, TMED5, TMEM109, TMEM11, TMEM115, TMEM126A, TMEM14C, TMEM165, TMEM179B, TMEM205, TMEM209, TMEM263, TMEM33, TMEM43, TMIE, TMOD3, TMPO, TMPRSS11B, TMT1A, TMX1, TMX3, TNPO1, TNPO3, TOM1L2, TOMM20, TOMM22, TOMM6, TOMM70, TOR1AIP1, TPI1, TPM3, TPP1, TPR, TPT1, TRAP1, TRIM28, TRIM4, TRIP12, TRIP13, TRMT10C, TRMT112, TSFM, TSHZ1, TSR1, TTC1, TTC4, TTK, TUBA1A, TUBA1B, TUBA1C, TUBA4A, TUBA8, TUBAL3, TUBB, TUBB2A, TUBB2B, TUBB3, TUBB4A, TUBB4B, TUBB6, TUBB8, TUBG1, TUFM, TUT4, TXN, TXNDC5, TXNL1, TYMS, U2AF2, UBA2, UBAP2L, UBE2E1, UBE2L3, UBE2N, UBE2S, UBE2V1, UBE3C, UBE4A, UBQLN2, UBR4, UBR5, UBXN1, UBXN4, UCK2, UFD1, UGGT1, ULK3, UMPS, UNC119, UNC119B, UNC45A, UPF1, UQCRB, UQCRC1, UQCRC2, URB2, USP11, USP16, USP19, USP47, USP48, USP7, VAMP2, VAMP3, VAMP7, VAPA, VAPB, VARS1, VAT1, VCL, VCP, VDAC1, VDAC2, VDAC3, VIM, VKORC1, VKORC1L1, VPS11, VPS35, VPS4A, VPS4B, VTA1, WBP11, WDHD1, WDR1, WDR33, WDR6, WDR77, WDR82, WFS1, WNK1, WWP2, XPO1, XPO4, XPO5, XPO7, XPOT, XRCC1, XRCC5, XRCC6, XRN2, XXYLT1, YARS1, YBX1, YBX3, YEATS2, YME1L1, YTHDF2, YWHAB, YWHAE, YWHAG, YWHAH, YWHAQ, YWHAZ, ZC3H4, ZC3HAV1, ZDHHC5, ZMPSTE24, ZNF207, ZNF24, ZNF316, ZNF428, ZNF503, ZNRD2, ZPR1, ZRANB2, ZW10, ZZEF1

Column: media-3.xlsx-SAP25_50-130-TABLE_S2H
Genes (1876): A1CF, AAAS, AAR2, AARS1, AARS2, AASDHPPT, ABCB7, ABCB8, ABCD3, ABCE1, ABCF1, ABHD10, ABR, ACAA1, ACAA2, ACADM, ACADVL, ACAT1, ACBD3, ACLY, ACO1, ACO2, ACOT7, ACOT9, ACP1, ACSL3, ACTA2, ACTB, ACTBL2, ACTC1, ACTL6A, ACTN1, ACTN4, ACTR1A, ACTR1B, ACTR2, ACTR3, ADAM10, ADGRL1, ADRM1, ADSL, ADSS2, AFDN, AFF4, AGAP3, AGK, AGPAT1, AGPS, AGTPBP1, AGTRAP, AHCTF1, AHCY, AHNAK, AHNAK2, AHSA1, AIFM1, AIMP1, AIP, AJUBA, AK2, AKR1B1, AKR7A2, ALDH18A1, ALDH1B1, ALDH1L2, ALDH2, ALDH3A2, ALDH7A1, ALDOA, ALDOC, ALG5, ALG8, ALYREF, AMPD2, ANAPC7, ANKFY1, ANKRD28, ANP32A, ANXA2, ANXA5, AP1G1, AP1S1, AP2A1, AP2A2, AP2M1, AP3B1, AP3D1, AP3S1, AP4M1, API5, APIP, APMAP, APOO, ARCN1, ARF1, ARF4, ARFGAP1, ARHGDIA, ARID1A, ARID1B, ARIH2, ARL1, ARL6IP5, ARMC6, ARPC2, ARPC3, ASH2L, ASNS, ASPG, ASPH, ATAD1, ATAD3A, ATAD3C, ATG3, ATG4B, ATG7, ATIC, ATL2, ATL3, ATM, ATP13A1, ATP1A1, ATP1B3, ATP2A2, ATP2B1, ATP5F1A, ATP5F1B, ATP5F1C, ATP5F1D, ATP5IF1, ATP5ME, ATP5MF, ATP5MG, ATP5PB, ATP5PD, ATP5PF, ATP5PO, ATP6AP1, ATP6V0A1, ATP6V1A, ATP6V1B2, ATP6V1H, ATXN10, AUP1, B4GAT1, BABAM1, BACC1, BAG2, BAG3, BAG4, BAG5, BANF1, BASP1, BAX, BCAP31, BCAS3, BCKDHA, BCL2L13, BIRC6, BLMH, BLTP3B, BOLA2B, BRAT1, BRCC3, BRD4, BRIP1, BSG, BTF3, BTF3L4, BUB3, BZW2, C10orf90, C11orf58, C19orf25, C1QBP, CA2, CACNA1C, CACNA2D1, CACYBP, CAD, CALD1, CALM2, CALML5, CALR, CAMK2G, CAND1, CANT1, CANX, CAP1, CAPN1, CAPN2, CAPNS1, CAPRIN1, CAPZA1, CAPZA2, CAPZB, CARHSP1, CARM1, CASP2, CAST, CBFB, CBR1, CBX1, CBX3, CBX5, CBY1, CC2D1A, CCAR2, CCDC178, CCDC22, CCDC47, CCDC51, CCDC6, CCDC97, CCNK, CCS, CCT2, CCT3, CCT4, CCT5, CCT6A, CCT7, CCT8, CD2BP2, CD55, CD81, CD99, CDC25C, CDC37, CDC42, CDC42BPA, CDC42EP1, CDIPT, CDK1, CDK11B, CDK20, CDK4, CDK5, CDK5RAP1, CDKAL1, CDKN2A, CDKN2AIP, CDS1, CDS2, CDSN, CEBPZ, CELF1, CELF3, CEP170, CEP250, CEP55, CEPT1, CERS2, CFAP20, CFDP1, CFL1, CFL2, CHCHD2, CHCHD3, CHCHD4, CHD4, CHEK1, CHID1, CHMP4B, CHMP6, CHORDC1, CHP1, CHRAC1, CHST15, CIAO1, CIAPIN1, CISD1, CISD2, CIZ1, CKAP5, CKB, CKMT1A, CLASP2, CLIC1, CLINT1, CLNS1A, CLPP, CLPTM1, CLPX, CLTA, CLTC, CMPK1, CMTR1, CNBP, CNIH4, CNN2, CNN3, CNNM2, CNOT1, CNOT10, CNOT11, CNOT12, CNOT2, CNOT3, CNP, COA6, COA7, COG5, COMT, COPA, COPB1, COPB2, COPE, COPG1, COPG2, COPS3, COPS4, COPS5, COPS6, COPS8, COPS9, COPZ1, COQ8A, CORO1C, COX15, COX4I1, COX5A, COX5B, COX6B1, COX6C, COX7A2, COXFA4, CPNE1, CPNE9, CPSF1, CPSF2, CPSF3, CPSF6, CPSF7, CPT2, CREBBP, CRKL, CRTAP, CRYZL1, CS, CSDE1, CSE1L, CSNK2B, CSRP2, CSTB, CSTF1, CSTF2, CSTPP1, CTBP2, CTH, CTNNA1, CTNND1, CTPS1, CTSD, CTTN, CTU2, CUL1, CUL2, CUL4B, CUTA, CWC27, CXADR, CYB5A, CYB5B, CYB5R1, CYB5R3, CYCS, CYFIP1, CYFIP2, CYP51A1, DAD1, DARS1, DAZAP1, DBN1, DBNL, DCAF7, DCD, DCST2, DCTN1, DCTN2, DCTN4, DCTPP1, DCXR, DDB1, DDOST, DDX1, DDX17, DDX19B, DDX21, DDX39A, DDX39B, DDX3X, DDX3Y, DDX41, DDX42, DDX46, DDX5, DDX6, DECR1, DEGS1, DENR, DHCR24, DHCR7, DHODH, DHRS7B, DHX15, DHX36, DHX38, DHX9, DIAPH1, DIAPH3, DIMT1, DIS3, DLAT, DLD, DLG1, DLST, DMXL1, DNAAF5, DNAH7, DNAI2, DNAJA1, DNAJA2, DNAJA3, DNAJB1, DNAJB11, DNAJB4, DNAJB6, DNAJC10, DNAJC11, DNAJC13, DNAJC19, DNAJC7, DNAJC9, DNM1L, DOCK3, DOCK7, DPM3, DPY30, DPYSL5, DR1, DSC1, DSG1, DSG2, DSP, DSTN, DTD1, DUT, DYNC1H1, DYNC1I2, DYNC1LI1, DYNLL1, DYNLL2, DYNLRB1, DYRK1A, EARS2, EBNA1BP2, ECHS1, ECI1, ECPAS, EDC3, EDC4, EDEM3, EDRF1, EEA1, EEF1A1, EEF1A2, EEF1B2, EEF1D, EEF1G, EEF2, EFNB2, EFTUD2, EGLN1, EIF1, EIF1AX, EIF2AK3, EIF2B3, EIF2D, EIF2S1, EIF2S2, EIF2S3, EIF3A, EIF3B, EIF3CL, EIF3D, EIF3E, EIF3F, EIF3G, EIF3H, EIF3I, EIF3L, EIF3M, EIF4A1, EIF4A2, EIF4A3, EIF4B, EIF4EBP1, EIF4G1, EIF4G2, EIF4H, EIF5, EIF5A, EIF6, ELAVL1, ELOB, ELOC, ELP1, EMC1, EMC10, EMC2, EMC3, EMC4, EMD, ENAH, ENO1, ENY2, EPB41, EPB41L3, EPHX1, EPRS1, ERGIC1, ERH, ERLIN2, ERO1A, ERP29, ERP44, ESD, ESS2, ESYT1, ETFA, ETFDH, EWSR1, EXOC5, EXOC7, EXOSC1, EXOSC7, EZR, F11R, FAF2, FAM162A, FAM199X, FAM241B, FAM3C, FAM91A1, FANCD2, FANCI, FAR1, FARSB, FASN, FAU, FDFT1, FECH, FERMT2, FH, FHL1, FHL2, FHL3, FHOD1, FIGNL1, FIP1L1, FIS1, FKBP3, FKBP4, FKBP8, FLNA, FLNB, FLNC, FLOT1, FN3KRP, FNBP1, FOXK2, FRA10AC1, FUBP1, FUBP3, G3BP1, G6PD, GALK1, GALNT2, GAMT, GANAB, GAPDH, GAPVD1, GART, GATAD2B, GCAT, GCC2, GCDH, GCLM, GCN1, GDI1, GDI2, GDPD1, GEMIN5, GFER, GFM1, GFPT1, GGH, GHDC, GID8, GIGYF2, GLB1L2, GLDC, GLG1, GLIPR2, GLO1, GLRX3, GLRX5, GLUD1, GLUL, GMDS, GMPPA, GMPPB, GMPS, GNA11, GNA13, GNAI1, GNAI2, GNAI3, GNAQ, GNAS, GNB1, GNB2, GNG12, GNG8, GNL1, GNPAT, GOLGA6L7, GOLGB1, GORASP2, GOT1, GOT2, GPAA1, GPATCH8, GPD2, GPHN, GPI, GPR180, GPRASP1, GPRASP2, GPT2, GPX1, GRB2, GRHPR, GRIN2A, GRN, GRPEL1, GRWD1, GSK3B, GSR, GSTO1, GSTP1, GTF2B, GTF2H1, GTF2H3, GTF2I, H1-10, H1-2, H2AC11, H2AC18, H2BC11, H2BC12, H2BC17, H2BC18, H4C16, HACD3, HACL2, HADH, HADHA, HADHB, HAT1, HAX1, HBB, HBS1L, HCCS, HCFC1, HDAC1, HDAC2, HDGF, HDHD5, HEATR1, HEATR3, HEBP1, HECTD1, HECTD3, HECW1, HIBADH, HIGD1A, HINT1, HINT2, HIRIP3, HJURP, HLA-C, HM13, HMGB1, HMGCL, HMOX2, HNRNPA1, HNRNPA2B1, HNRNPAB, HNRNPC, HNRNPD, HNRNPF, HNRNPH1, HNRNPH2, HNRNPH3, HNRNPK, HNRNPM, HNRNPR, HNRNPU, HNRNPUL1, HOOK1, HOOK3, HPRT1, HSD17B10, HSD17B11, HSD17B12, HSD17B4, HSD17B7, HSDL2, HSP90AA1, HSP90AB1, HSP90B1, HSPA1B, HSPA1L, HSPA2, HSPA4, HSPA4L, HSPA6, HSPA8, HSPA9, HSPB1, HSPBP1, HSPD1, HSPE1, HSPG2, HSPH1, HTATSF1, HUWE1, IARS1, IARS2, IBA57, ICMT, IDE, IDH1, IDH3A, IDH3B, IDH3G, IGBP1, IGF2BP1, IGF2BP3, IGF2R, IKBKG, ILF2, ILKAP, IMMT, IMPACT, IMPDH1, IMPDH2, INPP5F, INTS7, IPO11, IPO4, IPO5, IPO7, IPO8, IPO9, IQGAP1, IQGAP2, IRS4, ISYNA1, ITPA, ITPR2, JUP, KARS1, KAT6B, KATNA1, KCMF1, KCTD12, KCTD15, KCTD5, KDM2A, KDM3B, KEAP1, KHDRBS1, KHSRP, KIF11, KIF13B, KIF23, KIF5B, KLC1, KLHL26, KLHL9, KPNA2, KPNA3, KPNA6, KPNB1, KPRP, KRABD2, KRTCAP2, LAMP1, LAMTOR1, LANCL2, LARS1, LARS2, LBR, LCLAT1, LCMT1, LDHA, LDHB, LETM1, LGMN, LIMA1, LIMD1, LMAN1, LMAN2, LMAN2L, LMNB1, LMNB2, LOC102724023, LONP1, LONRF2, LRBA, LRPPRC, LRRC47, LRRC59, LSM12, LSM14A, LSM2, LSR, LSS, LTA4H, LUC7L, LUC7L2, LUC7L3, LYN, MAEA, MAGED1, MAGED2, MALT1, MAN2C1, MANF, MAP3K7, MAP4, MAPK1, MAPK14, MAPK3, MAPK9, MAPRE1, MARCKS, MARCKSL1, MARF1, MAT2A, MAVS, MBD3, MBLAC2, MCCC2, MCM2, MCM3, MCM4, MCM5, MCM6, MCM7, MCMBP, MCTS1, MDH1, MDH2, MDN1, MED11, MED22, MED25, MED4, MED9, MEGF8, MEMO1, METAP1, METTL13, METTL26, MFAP1, MFN2, MIF, MKX, MLEC, MLLT11, MMAB, MMS19, MOCS1, MRE11, MRPL1, MRPL10, MRPL12, MRPL28, MRPL37, MRPL43, MRPL50, MRPS23, MRPS26, MRPS30, MRPS5, MSH2, MSH6, MSI2, MSN, MT-ATP6, MT-CO2, MTA2, MTAP, MTCH2, MTHFD1, MTHFD1L, MTHFD2, MTPN, MTREX, MTX2, MTX3, MYCBP2, MYH10, MYH9, MYL12B, MYL6, MYO1B, MYO1C, MYO1D, MYO6, MYO9B, MZT2A, MZT2B, NAA10, NAA15, NAA25, NAA35, NACA, NACA2, NAGK, NAMPT, NAP1L1, NAP1L4, NASP, NAT14, NAV3, NCAPD2, NCAPD3, NCAPG, NCAPH, NCBP1, NCEH1, NCOA1, NDC1, NDUFA5, NDUFAB1, NDUFAF2, NDUFB4, NDUFS1, NDUFS2, NDUFS3, NDUFS8, NDUFV1, NDUFV2, NELFA, NELFB, NELFCD, NELFE, NF1, NFKB1, NFS1, NHERF1, NHLRC2, NIPSNAP1, NIPSNAP2, NIPSNAP3A, NLK, NME1, NME1-NME2, NNT, NOLC1, NOMO2, NONO, NOP56, NOSIP, NOTCH2, NPC1, NPEPPS, NPLOC4, NPM1, NPM3, NRAS, NSDHL, NSF, NSFL1C, NSUN2, NT5DC2, NT5DC3, NTPCR, NUBP1, NUBP2, NUBPL, NUCKS1, NUCLEOLIN, NUDC, NUDT21, NUDT5, NUMA1, NUP107, NUP133, NUP155, NUP160, NUP188, NUP205, NUP210, NUP214, NUP35, NUP43, NUP50, NUP54, NUP85, NUP93, OAT, OBSL1, OCIAD1, OCLN, OGDH, OGFR, OGT, OLA1, OPA1, OSBP, OSGEP, OSTC, OTUD5, P3H1, P4HA1, P4HA2, P4HB, PA2G4, PABIR1, PABIR2, PABPC1, PABPC4, PACC1, PAG1, PAPPA, PAPSS1, PARK7, PARP1, PASK, PAWR, PAXBP1, PBDC1, PC, PCBD1, PCBP1, PCBP2, PCMT1, PCNA, PCNP, PCYOX1, PDAP1, PDCD10, PDCD2, PDCD2L, PDCD6, PDCD6IP, PDE12, PDF, PDHA1, PDHB, PDIA3, PDIA4, PDIA6, PDK1, PDK2, PDS5A, PDXDC1, PDXK, PEBP1, PEF1, PEX11B, PFAS, PFDN2, PFDN4, PFDN5, PFDN6, PFKL, PFKM, PFKP, PFN1, PFN2, PGAM1, PGD, PGK1, PGLS, PGM1, PGP, PGRMC1, PGRMC2, PHAX, PHB1, PHB2, PHF23, PHF5A, PHGDH, PHKB, PI4KA, PICALM, PIGK, PIGS, PIGT, PIK3R4, PIN1, PITHD1, PJA1, PKM, PKN2, PLAA, PLCG1, PLEC, PLEKHH1, PLIN3, PLK1, PLOD1, PLS3, PML, PMPCB, PNP, PNPO, PNPT1, POLA1, POLD1, POLD2, POLD3, POLDIP2, POLDIP3, POLR1C, POLR2A, POLR2B, POLR2C, POLR2E, POLR2I, POLR2J3, POMGNT2, PON2, POP1, POP7, POTEE, POTEF, PPA1, PPA2, PPIA, PPIB, PPIL3, PPIL4, PPM1B, PPOX, PPP1CA, PPP1CB, PPP1R12A, PPP2CA, PPP2CB, PPP2R1A, PPP2R2A, PPP2R5D, PPP3CA, PPP3CB, PPP4C, PPP5C, PPP6C, PPP6R1, PPP6R3, PPT1, PPY, PQBP1, PRAF2, PRDX1, PRDX2, PRDX3, PRDX4, PRDX5, PRDX6, PREB, PREP, PRIM2, PRKACA, PRKACB, PRKAR1A, PRKAR2A, PRKCSH, PRKDC, PRMT1, PRMT5, PRPF19, PRPF4, PRPF6, PRPF8, PRPS1, PRPSAP1, PRPSAP2, PRR14L, PRXL2A, PSAP, PSEN1, PSMA1, PSMA2, PSMA4, PSMA5, PSMA6, PSMA7, PSMB1, PSMB2, PSMB3, PSMB4, PSMB5, PSMB7, PSMC1, PSMC2, PSMC3, PSMC4, PSMC5, PSMC6, PSMD1, PSMD11, PSMD12, PSMD13, PSMD14, PSMD2, PSMD3, PSMD4, PSMD6, PSMD8, PSMD9, PSME1, PSME3, PSME3IP1, PTBP1, PTCD3, PTGES2, PTGES3, PTGES3L-AARSD1, PTPN1, PTPN11, PTPRF, PUF60, PYCR1, PYCR2, PYCR3, PYGL, QKI, QTRT2, RAB10, RAB11B, RAB14, RAB18, RAB1A, RAB1B, RAB21, RAB24, RAB2A, RAB2B, RAB35, RAB3D, RAB3GAP1, RAB43, RAB5A, RAB5B, RAB5C, RAB6A, RAB7A, RAB8A, RABL3, RAC1, RAC3, RACK1, RAD50, RALA, RALGAPA1, RAN, RANBP1, RANBP2, RANBP9, RANGAP1, RAP1A, RAP1B, RAP2B, RAPGEF6, RAPSN, RARS1, RBBP4, RBBP7, RBFOX2, RBM10, RBM14-RBM4, RBM22, RBM25, RBM26, RBM39, RBM4, RBM8A, RBMX, RCC1, RCC2, RCN2, RDH11, REEP6, RELA, RER1, RETREG3, RFC2, RFC4, RFC5, RHBDD2, RHBDF2, RHOA, RHOG, RHOT1, RHOT2, RIC8A, RIF1, RINT1, RIOK2, RLN2, RMDN1, RNF114, RNF130, RNF138, RNF2, RNF20, RNF214, RNF31, RNF40, RNH1, RNPEP, RO60, RP2, RPA1, RPA2, RPA3, RPAP1, RPL10, RPL10A, RPL11, RPL12, RPL13, RPL14, RPL17-C18orf32, RPL18, RPL18A, RPL21, RPL22, RPL23, RPL23A, RPL24, RPL27A, RPL28, RPL29, RPL3, RPL30, RPL31, RPL38, RPL4, RPL5, RPL6, RPL7, RPL7A, RPL8, RPL9, RPLP0, RPLP1, RPLP2, RPN1, RPN2, RPRD1A, RPRD2, RPS10, RPS11, RPS12, RPS14, RPS15, RPS16, RPS17, RPS18, RPS19, RPS2, RPS20, RPS21, RPS23, RPS24, RPS26, RPS27, RPS27A, RPS27L, RPS28, RPS29, RPS3, RPS3A, RPS4X, RPS5, RPS6, RPS6KA1, RPS6KA3, RPS7, RPS8, RPS9, RPSA, RRAS2, RRBP1, RRM1, RRM2, RRP12, RRP1B, RSRC2, RSU1, RTCB, RTKN, RTL8B, RTN1, RTN3, RTN4, RTRAF, RUVBL1, RUVBL2, S100A11, S100A8, S100A9, SACM1L, SAE1, SAMHD1, SAMM50, SAP30BP, SAR1A, SARS1, SARS2, SART1, SCAF1, SCAF4, SCAMP2, SCAMP3, SCARB2, SCCPDH, SCD, SCFD1, SCRIB, SCYL1, SDCBP, SDF4, SDHA, SDHB, SEC11A, SEC13, SEC16A, SEC22B, SEC23A, SEC23B, SEC23IP, SEC24A, SEC24B, SEC24C, SEC24D, SEC31A, SEC61A2, SEC61B, SEC63, SECISBP2, SEH1L, SEL1L, SEMA4A, SEPHS1, SEPHS2, SERBP1, SERINC1, SERPINH1, SET, SF1, SF3A1, SF3A2, SF3A3, SF3B1, SF3B2, SF3B3, SF3B4, SF3B5, SF3B6, SFPQ, SFXN1, SGTA, SH3GL1, SHMT1, SHMT2, SHPK, SHTN1, SIGMAR1, SIPA1L1, SKIC3, SKIC8, SKP1, SLC12A1, SLC12A2, SLC12A6, SLC16A1, SLC1A5, SLC25A10, SLC25A11, SLC25A13, SLC25A22, SLC25A28, SLC25A3, SLC25A4, SLC25A5, SLC25A6, SLC27A4, SLC2A1, SLC30A7, SLC35F2, SLC3A2, SLC5A6, SLC7A5, SLC9A5, SLCO3A1, SLIRP, SLK, SMAD2, SMAD5, SMARCA4, SMARCC1, SMC1A, SMC2, SMC3, SMC4, SMPDL3B, SMU1, SNAP23, SND1, SNPH, SNRNP200, SNRNP70, SNRPA1, SNRPB, SNRPB2, SNRPC, SNRPD1, SNRPD2, SNRPD3, SNRPE, SNRPF, SNRPG, SNX5, SOD1, SORT1, SPAG9, SPC24, SPCS2, SPCS3, SPECC1L, SPIDR, SPTAN1, SPTBN1, SPTBN2, SPTLC1, SPTLC2, SQSTM1, SRC, SRM, SRP54, SRP68, SRP72, SRP9, SRPK1, SRPRB, SRRM2, SRRT, SRSF2, SRSF3, SSBP1, SSBP3, SSR3, SSR4, ST13, STAT5B, STIM1, STIP1, STK4, STMN1, STOM, STOML2, STRAP, STRN4, STT3A, STT3B, STUB1, STX12, STX4, STX7, STX8, SUB1, SUCLG1, SUCLG2, SUGP1, SUMO2, SUPV3L1, SURF4, SYAP1, SYNCRIP, SYNE1, SYNJ2BP-COX16, TACC3, TACO1, TAF10, TAF4, TAF5, TAF6, TAF8, TAGLN2, TAMM41, TARDBP, TARS1, TARS2, TBC1D10B, TBC1D15, TBC1D32, TBC1D4, TBCD, TCAF1, TCEA1, TCEAL1, TCOF1, TCP1, TDP2, TDRD7, TECR, TELO2, TERF2IP, TES, TET2, TET3, TFCP2, TFG, TFIP11, TFRC, TGM3, THADA, THNSL1, THOC1, THOC2, THOC3, THOC6, THOP1, TIMM10, TIMM22, TIMM23, TIMM44, TIMM50, TIMM8B, TIMM9, TK1, TKT, TLE4, TLN1, TM9SF2, TM9SF3, TM9SF4, TMCO1, TMED1, TMED10, TMED4, TMED5, TMEM109, TMEM11, TMEM115, TMEM126A, TMEM14C, TMEM165, TMEM179B, TMEM205, TMEM209, TMEM263, TMEM33, TMEM43, TMIE, TMOD3, TMPO, TMPRSS11B, TMT1A, TMX1, TOM1L2, TOMM20, TOMM22, TOMM34, TOMM6, TOMM70, TOR1AIP1, TP53, TPI1, TPM3, TPP1, TPR, TPT1, TRAF7, TRAFD1, TRAP1, TRAPPC1, TRAPPC10, TRAPPC11, TRAPPC14, TRAPPC2, TRAPPC2L, TRAPPC3, TRAPPC4, TRAPPC5, TRAPPC6B, TRAPPC9, TRIM28, TRIM33, TRIM4, TRIP12, TRIP13, TRIP6, TRMT1, TRMT10C, TRMT112, TRMT1L, TSHZ1, TSLIG3B, TSR1, TTC1, TTC27, TTC4, TTK, TUBA1A, TUBA1B, TUBA1C, TUBA4A, TUBA8, TUBAL3, TUBB, TUBB2A, TUBB2B, TUBB3, TUBB4A, TUBB4B, TUBB6, TUBB8, TUBG1, TUBGCP3, TUFM, TXLNA, TXN, TXNDC5, TXNL1, TYMS, TYSND1, U2AF2, UBA2, UBAP1, UBAP2L, UBASH3B, UBE2E1, UBE2L3, UBE2O, UBE2V1, UBE3A, UBE3C, UBQLN2, UBR4, UBR5, UBR7, UBXN1, UBXN4, UFD1, UGGT1, ULK1, UMPS, UNC119B, UNC45A, UNK, UPF1, UQCRB, UQCRC1, UQCRC2, URB2, USO1, USP11, USP15, USP16, USP19, USP24, USP30, USP4, USP48, USP7, USP9X, UTRN, VAMP2, VAMP3, VAMP7, VAPA, VAPB, VARS1, VARS2, VAT1, VBP1, VCL, VCP, VDAC1, VDAC2, VDAC3, VIM, VKORC1, VKORC1L1, VPS11, VPS26A, VPS35, VPS4A, VPS4B, VTA1, WAPL, WARS2, WBP11, WDHD1, WDR1, WDR11, WDR26, WDR33, WDR44, WDR59, WDR6, WDR77, WDR82, WDR83, WFS1, WNK1, WRAP73, WRNIP1, WTAP, WTIP, WWP2, XPO1, XPO4, XPO5, XPO7, XPOT, XRCC1, XRCC5, XRCC6, XRN2, XXYLT1, YARS1, YBX1, YBX3, YEATS2, YME1L1, YTHDF2, YWHAB, YWHAE, YWHAG, YWHAH, YWHAQ, YWHAZ, ZC3H14, ZC3H4, ZC3HAV1, ZC3HC1, ZDHHC5, ZMPSTE24, ZMYM4, ZNF185, ZNF207, ZNF24, ZNF316, ZNF414, ZNF428, ZNF503, ZNF703, ZNRD2, ZPR1, ZRANB2, ZW10, ZYX, ZZEF1
